Paper: PMC11798574
Gene lists read by software from the paper's tables and supplementary files (Rummagene). Names were converted to human gene symbols, whatever the organism studied; row order is not kept.

Column: elife-97424-supp7.xlsx-supplementary_table7-Unnamed_2
Genes (98): KLRD1 CTSW CYTH1 SPON2 TTC38 TARP TBX21 IDH2 TGFBR3 PRSS23 SLAMF7 RHOA APMAP GZMK LIMD2 EIF3L PRF1 ARL6IP1 RPL5 CDK2AP2 ATP5F1B A2M FCRL6 RAP1B SYNE1 RASSF1 RAD9A CTSC LITAF MYO1F MTSS1 FGR PLAC8 GZMA PATL2 EMP3 MYO1G FLNA CCND3 ABI3 ARPC4 HLA-DPB1 KLF2 ZEB2 PSMB8 ITGB1 UCP2 ADGRG1 EFHD2 S1PR5 FTL PLEK GTF3A RIPOR2 ARPC2 ITGAL GPR183 SPN BIN2 CD8B ADD3 S100A10 CD52 KLRG1 CD47 C1orf21 S1PR1 ITGB2 GZMH ADRB2 RGS1 PSMA2 SAMD3 ATP5MC3 GNLY CD8A C12orf75 FGFBP2 PTP4A2 SUB1 NACA BTF3 PXN FCGR3B LILRB1 ID2 GZMB FCGR3A CST7 ACTR3 ITGB7 STK38 TPST2 NHERF1 TLE5 PPP1CA CX3CR1 NKG7

Column: elife-97424-supp7.xlsx-supplementary_table7-Unnamed_4; elife-97424-supp8.xlsx-supplementary_table8-Unnamed_4
Genes (115): PDE4B CD8A CREM MCL1 ITGAE PLEK RGS2 PDE4A SLA2 GPR15 NR4A1 DDX3X ABCB1 TSPYL2 GPR171 FOS A2M ARHGAP9 SAMSN1 FGFBP2 CD55 G3BP2 CCL5 RANBP2 PTGER4 ZFP36 RASGEF1B CLDND1 SPRY1 MYADM S1PR1 CD69 DNAJB1 SH2D1A NR4A2 ABLIM1 NFKBIZ PDE4D UCP2 DNAJA1 SDCBP CD7 CD96 PFKFB3 ADD3 CX3CR1 KLRC3 ID2 TIPARP JUNB EGR1 IVNS1ABP ITGB1 YPEL5 DUSP2 ZFAND5 TNFAIP3 RGS1 LDLRAD4 HOPX BTG2 PDCD4 NFKBIA REL IL18RAP CCL4 FOSL2 SERTAD1 SAMD3 ITGA1 FAM53C PELO CD27 RIPOR2 ANKRD28 GZMH MAP3K8 KLRC1 SYTL3 GIMAP4 JUN ADGRG1 ITM2C PXN PATL2 HLA-DPB1 KLRC2 FOSB PPP1R15A CLK1 GIMAP7 JAML CXCR4 SIK1 CAPG FCGR3A SKIL AOAH SELL TMIGD2 PRMT9 PER1 SLC2A3 SYNE1 CSRNP1 ITGB2 STING1 TENT5C SYTL2 CD160 NR4A3 ZNF331 KLRG1 GPR65 PTPN22

Column: elife-97424-supp8.xlsx-supplementary_table8-Unnamed_2
Genes (104): TRAT1 TANK PDE4DIP S1PR1 ADAM19 ABI3 KLRD1 PELI1 CD27 HAVCR2 XCL2 CD8A BATF NAB1 MYO7A IL6ST HLA-DRA TBC1D4 HOPX NAMPT TNFSF10 SAMSN1 PLEK PLP2 PTGER2 ACP5 RBPJ GPR65 LGALS3 SCML4 TARP FKBP1A FCRL6 HNRNPLL ZEB2 CXCL13 CD28 TNFRSF18 TIAM1 FGR S1PR5 GALM NDFIP2 RNF19A CD244 VCAM1 MYO1F PDCD1 TGFBR3 RASSF1 BIN2 ADRB2 TNFRSF9 LYAR RGCC GPR15 PHLDA1 SNX9 FGFBP2 GZMA FCGR3B TOX CD82 CX3CR1 ITM2A TNFSF4 CD160 KLRG1 AOAH HIF1A KLRC3 RGS1 SMC4 NKG7 SIRPG ANXA1 STOM ARID5B A2M CTLA4 ICOS ADGRG1 KLRC2 CD300A CST7 PRF1 HLA-DQA1 TTC38 BIRC3 CXCR6 INPP4B FCGR3A ENTPD1 PLAC8 PTGDR CTSW TFRC CCL5 LYST DUSP4 SLAMF7 PATL2 MBP PAG1
